Paper: PMC11787332
Gene lists read by software from the paper's tables and supplementary files (Rummagene). Names were converted to human gene symbols, whatever the organism studied; row order is not kept.

Column: 41467_2025_56383_MOESM1_ESM.pdf-19-PD-L1
Genes (13): CD19, CD274, CD33, CD34, CD38, CD4, CD69, CD8A, CTLA4, HAVCR2, IL7R, PTPRC, THY1
